Source: Rummagene, which extracts columns of genes from supplementary tables. Genes are given as human symbols even where the study used another organism, and not in the table's order.

Genes (8): GBE1, GYS1, PYGL, PYGB, GYS2, CA9, MKI67, PYGM
Column: 13046_2023_2715_MOESM4_ESM.pdf-0-Unnamed_11; 13046_2023_2715_MOESM4_ESM.pdf-0-GYS1; 13046_2023_2715_MOESM4_ESM.pdf-0-Unnamed_21; 13046_2023_2715_MOESM4_ESM.pdf-0-GYS1_1
Caption: the primary breast tumors from two patient cohorts with long-term follow-up (n = 1904) [**2**]  Additional file 4: Figure S2. METABRIC mRNA expression data and patient survival. (a) Spearman correlations among GYS1 mRNA and GYS isoform 2 (GYS2), glycogen branching enzyme 1 (GBE1), glycogen breakdown enzymes glycogen phosphorylase muscle isoform (PYGM), brain isoform (PYGB) and liver isoform (PYGL), the hypoxic marker carbonic anhydrase 9 (CA9), and Marker of Proliferation Ki67 (MKI67). Numbers indicate Spearman’s p, only significant correlations are displayed. (b) GYS1 mRNA log2 expression levels across breast cancer clinical subtypes (left panel), tumor stage (middle) and tumor grade (right). Boxes represent the interquartile range and median, whiskers 1.5*interquartile range. Only significant Wilcoxon P-values are annotated. *P<0.05, **P<0.01, ***P<0.005, ****P<0.001

Paper: PMC10242793
